Paper: PMC5620233
Source: Rummagene, which extracts columns of genes from supplementary tables. Genes are given as human symbols even where the study used another organism, and not in the table's order.

Column: oncotarget-08-68026-s002.xlsx-Table_S1-gene_symbol
Caption: cancer patients. The clinicopathological parameters of these patients are displayed in Table 1 and **Supplementary Table 2**
Genes (38): NRAS, SOX9, MYO1B, PMS2, MIER3, AXIN2, KRAS, TCF7L2, FZD3, PTPN12, ACVR2A, ACVR1B, SMAD4, APC, AMER1, ATM, TCERG1, GPC6, CTNNB1, MLH3, ERBB2, CASP8, TGFBR2, CCDC27, PIK3CA, EGFR, EDNRB, AKT1, SLC9A9, TP53, HRAS, MSH2, SMAD2, BRAF, MLH1, FBXW7, PTEN, ERBB3

Column: oncotarget-08-68026-s002.xlsx-Table_S3-Gene_refGene
Caption: cancer patients. The clinicopathological parameters of these patients are displayed in Table 1 and **Supplementary Table 2**
Genes (43): SMAD2, CTNNB1, SMAD4, NOS1, EGFR, KRAS, GPC6, SLC9A9, MLH1, CSDE1, MIER3, NRAS, CCDC27, CASP8, FZD3, TGFBR2, MLH3, MYO1B, MET, ACVR2A, MSH2, EDNRB, HRAS, AKT1, TCF7L2, PIK3CA, ERBB3, SOX9, FLT4, ATM, TP53, AXIN2, APC, PTPN12, BRAF, ERBB2, PMS2, PTEN, AMER1, FBXW7, ACVR1B, FGFR1, TCERG1

Column: oncotarget-08-68026-s002.xlsx-Table_S3-Gene_ensGene
Caption: cancer patients. The clinicopathological parameters of these patients are displayed in Table 1 and **Supplementary Table 2**
Genes (45): SMAD2, CASP8, MIER3, PTPN12, PIK3CA, ACVR2A, FBXW7, KRAS, MSH2, MAP3K21, FGFR1, TCERG1, BRAF, AMER1, SOX9, CTNNB1, CSDE1, C11orf65, HRAS, SMAD4, MET, ACVR1B, PTEN, GPC6, EDNRB, FZD3, MYO1B, TCF7L2, ATM, AKT1, APC, TGFBR2, PMS2, EGFR, NOS1, TP53, MLH1, ERBB2, FLT4, NRAS, SLC9A9, MLH3, ERBB3, AXIN2, CCDC27

Column: oncotarget-08-68026-s002.xlsx-Table_S5-Gene_refGene
Caption: cancer patients. The clinicopathological parameters of these patients are displayed in Table 1 and **Supplementary Table 2**
Genes (37): CASP8, CCDC27, TP53, ATM, PIK3CA, NRAS, KRAS, MIER3, ERBB2, ACVR1B, HRAS, SLC9A9, SMAD4, EDNRB, MLH1, SOX9, MLH3, PMS2, CTNNB1, TCERG1, FZD3, EGFR, AMER1, PTEN, MYO1B, TCF7L2, GPC6, BRAF, FBXW7, APC, MSH2, AXIN2, SMAD2, ACVR2A, PTPN12, TGFBR2, ERBB3

Column: oncotarget-08-68026-s002.xlsx-Table_S5-Gene_ensGene
Caption: cancer patients. The clinicopathological parameters of these patients are displayed in Table 1 and **Supplementary Table 2**
Genes (38): PMS2, EDNRB, EGFR, MYO1B, TP53, SLC9A9, TCERG1, SMAD2, ERBB2, SMAD4, TGFBR2, APC, ACVR1B, CTNNB1, ACVR2A, ERBB3, BRAF, SOX9, CASP8, MAP3K21, MSH2, HRAS, MLH3, KRAS, CCDC27, PTEN, GPC6, AXIN2, TCF7L2, ATM, PTPN12, NRAS, PIK3CA, MIER3, AMER1, FZD3, MLH1, FBXW7

Column: oncotarget-08-68026-s002.xlsx-Table_S7-Gene_refGene
Caption: cancer patients. The clinicopathological parameters of these patients are displayed in Table 1 and **Supplementary Table 2**
Genes (27): EGFR, PIK3CA, ATM, MIER3, SMAD2, ERBB2, ACVR2A, ERBB3, CTNNB1, MLH3, KRAS, CCDC27, PMS2, TP53, SLC9A9, MSH2, AMER1, TCF7L2, HRAS, MYO1B, SOX9, FBXW7, PTPN12, TCERG1, APC, GPC6, EDNRB

Column: oncotarget-08-68026-s002.xlsx-Table_S7-Gene_ensGene
Caption: cancer patients. The clinicopathological parameters of these patients are displayed in Table 1 and **Supplementary Table 2**
Genes (28): TCF7L2, MSH2, MYO1B, PMS2, SMAD2, ERBB3, PTPN12, MAP3K21, FBXW7, ATM, ACVR2A, PIK3CA, CCDC27, EGFR, AMER1, TCERG1, SOX9, EDNRB, CTNNB1, MIER3, ERBB2, GPC6, TP53, SLC9A9, HRAS, MLH3, KRAS, APC

Column: oncotarget-08-68026-s002.xlsx-Table_S8-Gene_refGene
Caption: cancer patients. The clinicopathological parameters of these patients are displayed in Table 1 and **Supplementary Table 2**
Genes (10): FBXW7, MSH2, PTPN12, ERBB3, AMER1, CASP8, EGFR, TP53, ATM, CCDC27

Column: oncotarget-08-68026-s002.xlsx-Table_S8-Gene_ensGene
Caption: cancer patients. The clinicopathological parameters of these patients are displayed in Table 1 and **Supplementary Table 2**
Genes (11): ERBB3, EGFR, TP53, CASP8, AMER1, PTPN12, FBXW7, ATM, CCDC27, MSH2, MAP3K21
